Source: Rummagene, which extracts columns of genes from supplementary tables. Genes are given as human symbols even where the study used another organism, and not in the table's order.

Genes (8): CD276, CDH11, HMOX2, P2RY1, POMC, PRKCB, PROM2, RSRC1
Column: EVA-15-149.nxml--Montpellier
Caption: Montpellier (χ2 = 1.25, p = 0.264). DMRs were distributed on 29 chromosomes and **3**  Significantly enriched GO associated with genes overlapping 5 kb windows around DMRs between sexesKAT7, RARA, RUNX1, TJP2SCAPLSS, SCAPRARAWHRNTPH1MLST8DIP2A, RARA, UBE2ZRARA, SELENOMLSSMDFI, PCDH8, RARA, WHRNPIK3C2BNPEPPS, SCAP

Genes (6): LSS, MLST8, RARA, SCAP, TPH1, WHRN
Column: EVA-15-149.nxml--Barcelona

Paper: PMC8792475
